Paper: PMC9273792
Source: Rummagene, which extracts columns of genes from supplementary tables. Genes are given as human symbols even where the study used another organism, and not in the table's order.

Column: 41598_2022_Article_15533.nxml--Gene_symbol
Caption: https://asia.ensembl.org/26. Mutation pieces of information are taken from the most recent version available on http://intogen.org/**1**  Genes involved in breast adenocarcinoma and mutationHOXC13CACNA1DELNZXDBNTRK1SALL4NOTCH2PDGFRBSMAD2EPAS1RHPN2SMAD4MAXHRASZFHX3ERBB4CUX1MDM4KLF4GATA1HOXD13FAT1USP6DDX3XEGFRNONOMEN1MTORGNASASXL1KDM6AFAT4ARHGEF12MYO5APOLD1KAT6BPLAG1HSP90AA1ZBTB16ARID1BJAK2NINALKNUMA1SMARCD1GRIN2ABAP1CLTC
Genes (51): NCOA1 PIK3CA BRAF TP53 ERBB3 KMT2C ETV5 PREX2 CTCF ARID1A CDH1 NCOR2 PTPRD KMT2D PIK3R1 MYH9 EPHA3 PTEN MYH11 FGFR2 FBXW7 SPEN BRCA2 CREBBP FAT3 CDKN2A RB1 H3C2 ABL2 ESR1 BRCA1 NCOR1 ATM NF1 CASP8 CBFB RUNX1 LRP1B GATA3 MAP2K4 AFF3 MAP3K1 TBX3 ERBB2 RGS7 AKT1 FOXA1 SF3B1 CDKN1B KRAS PTPN13

Column: 41598_2022_Article_15533.nxml--Gene_symbol_1
Genes (48): MYO5A ALK GATA1 CACNA1D NUMA1 GRIN2A CLTC HOXC13 ZXDB JAK2 NOTCH2 EGFR ARHGEF12 MAX NTRK1 GNAS KDM6A DDX3X POLD1 FAT1 ARID1B RHPN2 ELN HRAS NONO HOXD13 EPAS1 USP6 KAT6B KLF4 MEN1 ZBTB16 MTOR ASXL1 PLAG1 SMAD4 MDM4 NIN SMAD2 SALL4 ZFHX3 PDGFRB FAT4 BAP1 HSP90AA1 CUX1 SMARCD1 ERBB4
